Source: Rummagene, which extracts columns of genes from supplementary tables. Genes are given as human symbols even where the study used another organism, and not in the table's order.

Genes (571): A4GALT, ABCB1, ABCF3, ABLIM2, ABLIM3, ABRACL, ACAT2, ACSF2, ACSL4, ACSM2A, ACSM3, ADAM12, ADAMTS10, ADAMTS14, ADAMTS7, ADCY1, ADGRD1, ADGRF5, ADGRG2, ADM, AFAP1, AGL, AJAP1, ALDH1A2, ALDH5A1, ALKAL2, AMOTL1, ANGPTL1, ANK3, ANKFN1, ANKRD1, ANKRD29, ANKRD33B, ANKRD35, ANO1, AP3B2, APLN, APOL4, AQP1, ARG2, ARHGAP20, ARHGEF10, ARHGEF26, ARID3B, ARL4D, ARPP21, ARSL, ASIC2, ATP10A, ATP11C, ATP1A3, ATP2B4, B3GNT9, BAALC, BAMBI, BATF3, BCAM, BCL11A, BCL11B, BCL2, BICDL1, BLID, BLTP1, BNC2, BRINP3, C11orf16, C11orf96, C1QL2, C3orf70, C4A, C4B, C5orf22, C7, CACNA1C, CACNA2D3, CACNG2, CACNG5, CARMIL3, CARTPT, CATSPERD, CBFA2T3, CCBE1, CCDC102A, CCDC141, CCDC88C, CCND1, CD34, CDH11, CDH23, CDKL2, CEMIP, CFI, CHGB, CHRM3, CHST1, CLCF1, CLEC18B, CLMP, CLSTN2, CMKLR2, CNNM1, CNPY1, CNTN1, CNTN2, COL16A1, COL19A1, COL1A2, COL21A1, COL28A1, COL6A2, COMMD1, COMT, COXFA4L2, CPAMD8, CRACR2B, CRISPLD2, CRYBA4, CRYBB1, CRYBG2, CRYBG3, CSRP2, CXCL12, CYP1B1, CYP27C1, CYYR1, DAB1, DACH1, DACT2, DBNDD2, DCAF12L2, DCLK3, DCN, DDR2, DENND2C, DGKH, DISP3, DLG5, DNAI4, DNM3, DOK5, DPP4, DRAM1, ECHDC1, EMB, EMILIN1, EN1, EN2, ENC1, ENKUR, EPHA2, EPPK1, EPSTI1, ERC1, ESPN, ESRRG, ETV4, EYA1, EYA2, EYA4, FABP4, FAM161B, FDPS, FGF10, FGF2, FHIP1A, FLRT2, FMO1, FNDC5, FOLH1, FOSL1, FOXD1, FOXF2, FOXG1, FOXI3, FOXL2, FOXL2NB, FRMD1, FRMPD3, FST, FSTL4, GABBR2, GALNT16, GALNT3, GASK1A, GBP1, GDA, GDF5, GDF6, GDNF, GDPD2, GLCE, GLT1D1, GPD1L, GPR155, GPRC5A, GRID1, GRM1, GRM4, GSTK1, GSTP1, GUCY1B1, GXYLT2, HCFC2, HDAC7, HIF3A, HOXC10, HRK, HTR2A, HTR7, IFI44, IFI44L, IFNE, IFNGR1, IGF1R, IGF2, IGFN1, IGSF9B, INHBB, INHBE, IQCB1, IQCE, IQSEC2, IRAK1, ISL1, ISLR, ITGB4, ITIH5, ITPKA, JHY, KANK4, KCNA2, KCNIP1, KCNIP4, KCNK3, KCNK9, KDR, KERA, KHDRBS2, KHDRBS3, KIAA1549L, KIF26B, KIFAP3, KIRREL2, KISS1R, KLF5, KLF9, KLHL13, KLHL14, KLHL5, LAMA2, LDLRAD3, LETMD1, LFNG, LHPP, LIAT1, LIF, LITAF, LMO4, LOXL2, LPAR3, LRMDA, LRP2BP, LRRN2, LRRN3, LRTM1, LYN, MAFB, MAGED2, MAGEH1, MAMSTR, MAOA, MAP3K13, MAP3K5, MAPK8IP1, MASP1, MCF2L, MCIDAS, MEIS1, MEIS2, MEST, MFAP4, MFGE8, MFSD2A, MGAT5, MID2, MLC1, MLLT3, MNX1, MPP1, MVP, MXRA8, MYB, MYOCD, MYOM1, NAV3, NCR3LG1, NCS1, NDP, NDST3, NEXMIF, NFIA, NFIB, NFIC, NFIX, NHS, NIPAL2, NIPAL4, NKAIN2, NKX3-2, NLRC5, NME3, NMNAT1, NOTUM, NPHS1, NPNT, NPY1R, NPY5R, NR4A1, NTN4, NTN5, NTNG2, NTRK3, NXPH1, NYNRIN, OLFML1, OLIG1, OLIG2, ONECUT2, OSBPL3, OTOGL, OXCT1, PALLD, PAM, PAMR1, PAPLN, PAPPA, PAPSS2, PAQR9, PAX8, PBX4, PCBP3, PCDH9, PCDHA2, PCDHGA11, PCDHGA3, PCDHGA5, PCDHGA6, PCDHGA7, PCDHGB3, PCDHGC3, PCOLCE, PDE10A, PDE11A, PDE4D, PDE4DIP, PDE7B, PDE8A, PDK4, PDP1, PDZRN4, PENK, PGBD5, PHACTR2, PHLDA2, PHOX2B, PIM1, PIP5K1B, PKHD1L1, PLA2R1, PLAAT4, PLAGL1, PLEKHH1, PLPP4, PLXDC2, PLXNA2, PLXNA3, PLXNA4, PNMA1, PNMA8A, POTEE, POU4F3, PPM1D, PPP1R16B, PPP1R17, PPP1R3B, PRDM1, PRDM6, PRPH, PRPS2, PRRT4, PRRX1, PSCA, PSTPIP2, PTGR3, PTGS1, PTPMT1, PTPN12, PTPRD, PTPRG, PTPRQ, PTPRZ1, PTX3, RAB3C, RAB3D, RAB6B, RARA, RARB, RASEF, RASGEF1B, RBM47, RBP1, RCAN2, RCAN3, REPS2, RHCG, RIMKLA, RMDN2, RNASEL, RNF152, RSPH1, RSPO1, RUNX1T1, RXFP2, S100B, SACK1H, SAMD11, SCG2, SCN2A, SCN3B, SDC1, SEMA3B, SEMA3E, SEMA4B, SEMA5A, SEMA6D, SENP7, SERPINB1, SERPINE2, SERPINF1, SEZ6L2, SFRP4, SH2D3C, SH3KBP1, SIAH3, SLC10A2, SLC12A4, SLC1A2, SLC1A3, SLC24A3, SLC25A15, SLC25A33, SLC25A42, SLC30A4, SLC38A1, SLC38A11, SLC41A2, SLC46A3, SLC6A17, SLC7A4, SLC8A1, SLC9A6, SLC9A9, SLCO2A1, SLIT3, SLITRK2, SLITRK6, SMARCA2, SMPD3, SMS, SMTNL2, SNCG, SNPH, SNTA1, SNX10, SNX25, SORCS3, SP5, SPACA6, SPAG17, SPARCL1, SPMIP9, SPOCK2, SPOCK3, SPTLC3, SRSF12, SST, ST6GAL1, ST8SIA3, ST8SIA6, STAT5B, STEAP1B, STEAP3, STUM, STXBP6, SYBU, SYNE1, SYNPO2, SYP, SYPL2, SYT13, SYT2, SYT4, SYT6, SYTL2, TAFA5, TBX1, TBXAS1, TC2N, TCAF2, TEAD4, TGFB2, TGFB3, TGFBI, TGM2, THNSL2, THRA, THSD7A, THSD7B, TIAM1, TIE1, TJP2, TLR4, TMC4, TMEM123, TMEM145, TMEM150C, TMEM176A, TMEM176B, TMEM26, TMIE, TNFRSF10B, TNS1, TOGARAM1, TP53I11, TP73, TRABD2A, TRHR, TRIM67, TSHZ1, TTC29, TTC39C, TTC7B, TWIST1, TXLNB, UBASH3B, UCP2, UGT8, UNC13A, USP44, UTRN, VGF, VOPP1, VSIR, VSTM2L, VSTM4, VWA3A, VWCE, VWDE, WNT11, WNT5A, ZBTB7C, ZCCHC24, ZDHHC23, ZIC4, ZMAT4, ZNF366, ZNF428, ZNF436, ZNF585B, ZNF730, ZNF804A
Column: 41380_2023_2152_MOESM2_ESM.xlsx-STAR-DESeq2-Ensembl_gene_ID

Genes (572): A4GALT, ABCB1, ABCF3, ABLIM2, ABLIM3, ABRACL, ACAT2, ACSF2, ACSL4, ACSM2A, ACSM3, ADAM12, ADAMTS10, ADAMTS14, ADAMTS7, ADCY1, ADGRD1, ADGRF5, ADGRG2, ADM, AFAP1, AGL, AJAP1, ALDH1A2, ALDH5A1, ALKAL2, AMOTL1, ANGPTL1, ANK3, ANKFN1, ANKRD1, ANKRD29, ANKRD33B, ANKRD35, ANO1, AP3B2, APLN, APOL4, AQP1, ARG2, ARHGAP20, ARHGEF10, ARHGEF26, ARID3B, ARL4D, ARPP21, ARSL, ASIC2, ATP10A, ATP11C, ATP1A3, ATP2B4, B3GNT9, BAALC, BAMBI, BATF3, BCAM, BCL11A, BCL11B, BCL2, BICDL1, BLID, BLTP1, BNC2, BRINP3, C11orf16, C11orf96, C1QL2, C3orf70, C4A, C4B, C5orf22, C7, CACNA1C, CACNA2D3, CACNG2, CACNG5, CARMIL3, CARTPT, CATSPERD, CBFA2T3, CCBE1, CCDC102A, CCDC141, CCDC88C, CCND1, CD34, CDH11, CDH23, CDKL2, CEMIP, CFI, CHGB, CHRM3, CHST1, CLCF1, CLEC18B, CLMP, CLSTN2, CMKLR2, CNNM1, CNPY1, CNTN1, CNTN2, COL16A1, COL19A1, COL1A2, COL21A1, COL28A1, COL6A2, COMMD1, COMT, COXFA4L2, CPAMD8, CRACR2B, CRISPLD2, CRYBA4, CRYBB1, CRYBG2, CRYBG3, CSRP2, CXCL12, CYP1B1, CYP27C1, CYYR1, DAB1, DACH1, DACT2, DBNDD2, DCAF12L2, DCLK3, DCN, DDR2, DENND2C, DGKH, DISP3, DLG5, DNAI4, DNM3, DOK5, DPP4, DRAM1, ECHDC1, EMB, EMILIN1, EN1, EN2, ENC1, ENKUR, EPHA2, EPPK1, EPSTI1, ERC1, ESPN, ESRRG, ETV4, EYA1, EYA2, EYA4, FABP4, FAM161B, FDPS, FGF10, FGF2, FHIP1A, FLRT2, FMO1, FNDC5, FOLH1, FOSL1, FOXD1, FOXF2, FOXG1, FOXI3, FOXL2, FOXL2NB, FRMD1, FRMPD3, FST, FSTL4, GABBR2, GALNT16, GALNT3, GASK1A, GBP1, GDA, GDF5, GDF6, GDNF, GDPD2, GLCE, GLT1D1, GPD1L, GPR155, GPRC5A, GRID1, GRM1, GRM4, GSTK1, GSTP1, GUCY1B1, GXYLT2, HCFC2, HDAC7, HIF3A, HOXC10, HRK, HTR2A, HTR7, IFI44, IFI44L, IFNE, IFNGR1, IGF1R, IGF2, IGFN1, IGSF9B, INHBB, INHBE, IQCB1, IQCE, IQSEC2, IRAK1, ISL1, ISLR, ITGB4, ITIH5, ITPKA, JHY, KANK4, KCNA2, KCNIP1, KCNIP4, KCNK3, KCNK9, KDR, KERA, KHDRBS2, KHDRBS3, KIAA1549L, KIF26B, KIFAP3, KIRREL2, KISS1R, KLF5, KLF9, KLHL13, KLHL14, KLHL5, LAMA2, LDLRAD3, LETMD1, LFNG, LHPP, LIAT1, LIF, LITAF, LMO4, LOXL2, LPAR3, LRMDA, LRP2BP, LRRN2, LRRN3, LRTM1, LYN, MAFB, MAGED2, MAGEH1, MAMSTR, MAOA, MAP3K13, MAP3K5, MAPK8IP1, MASP1, MCF2L, MCIDAS, MEIS1, MEIS2, MEST, MFAP4, MFGE8, MFSD2A, MGAT5, MID2, MLC1, MLLT3, MNX1, MPP1, MVP, MXRA8, MYB, MYOCD, MYOM1, NAV3, NBL1, NCR3LG1, NCS1, NDP, NDST3, NEXMIF, NFIA, NFIB, NFIC, NFIX, NHS, NIPAL2, NIPAL4, NKAIN2, NKX3-2, NLRC5, NME3, NMNAT1, NOTUM, NPHS1, NPNT, NPY1R, NPY5R, NR4A1, NTN4, NTN5, NTNG2, NTRK3, NXPH1, NYNRIN, OLFML1, OLIG1, OLIG2, ONECUT2, OSBPL3, OTOGL, OXCT1, PALLD, PAM, PAMR1, PAPLN, PAPPA, PAPSS2, PAQR9, PAX8, PBX4, PCBP3, PCDH9, PCDHA2, PCDHGA11, PCDHGA3, PCDHGA5, PCDHGA6, PCDHGA7, PCDHGB3, PCDHGC3, PCOLCE, PDE10A, PDE11A, PDE4D, PDE4DIP, PDE7B, PDE8A, PDK4, PDP1, PDZRN4, PENK, PGBD5, PHACTR2, PHLDA2, PHOX2B, PIM1, PIP5K1B, PKHD1L1, PLA2R1, PLAAT4, PLAGL1, PLEKHH1, PLPP4, PLXDC2, PLXNA2, PLXNA3, PLXNA4, PNMA1, PNMA8A, POTEE, POU4F3, PPM1D, PPP1R16B, PPP1R17, PPP1R3B, PRDM1, PRDM6, PRPH, PRPS2, PRRT4, PRRX1, PSCA, PSTPIP2, PTGR3, PTGS1, PTPMT1, PTPN12, PTPRD, PTPRG, PTPRQ, PTPRZ1, PTX3, RAB3C, RAB3D, RAB6B, RARA, RARB, RASEF, RASGEF1B, RBM47, RBP1, RCAN2, RCAN3, REPS2, RHCG, RIMKLA, RMDN2, RNASEL, RNF152, RSPH1, RSPO1, RUNX1T1, RXFP2, S100B, SACK1H, SAMD11, SCG2, SCN2A, SCN3B, SDC1, SEMA3B, SEMA3E, SEMA4B, SEMA5A, SEMA6D, SENP7, SERPINB1, SERPINE2, SERPINF1, SEZ6L2, SFRP4, SH2D3C, SH3KBP1, SIAH3, SLC10A2, SLC12A4, SLC1A2, SLC1A3, SLC24A3, SLC25A15, SLC25A33, SLC25A42, SLC30A4, SLC38A1, SLC38A11, SLC41A2, SLC46A3, SLC6A17, SLC7A4, SLC8A1, SLC9A6, SLC9A9, SLCO2A1, SLIT3, SLITRK2, SLITRK6, SMARCA2, SMPD3, SMS, SMTNL2, SNCG, SNPH, SNTA1, SNX10, SNX25, SORCS3, SP5, SPACA6, SPAG17, SPARCL1, SPMIP9, SPOCK2, SPOCK3, SPTLC3, SRSF12, SST, ST6GAL1, ST8SIA3, ST8SIA6, STAT5B, STEAP1B, STEAP3, STUM, STXBP6, SYBU, SYNE1, SYNPO2, SYP, SYPL2, SYT13, SYT2, SYT4, SYT6, SYTL2, TAFA5, TBX1, TBXAS1, TC2N, TCAF2, TEAD4, TGFB2, TGFB3, TGFBI, TGM2, THNSL2, THRA, THSD7A, THSD7B, TIAM1, TIE1, TJP2, TLR4, TMC4, TMEM123, TMEM145, TMEM150C, TMEM176A, TMEM176B, TMEM26, TMIE, TNFRSF10B, TNS1, TOGARAM1, TP53I11, TP73, TRABD2A, TRHR, TRIM67, TSHZ1, TTC29, TTC39C, TTC7B, TWIST1, TXLNB, UBASH3B, UCP2, UGT8, UNC13A, USP44, UTRN, VGF, VOPP1, VSIR, VSTM2L, VSTM4, VWA3A, VWCE, VWDE, WNT11, WNT5A, ZBTB7C, ZCCHC24, ZDHHC23, ZIC4, ZMAT4, ZNF366, ZNF428, ZNF436, ZNF585B, ZNF730, ZNF804A
Column: 41380_2023_2152_MOESM2_ESM.xlsx-STAR-DESeq2-Approved_symbol

Genes (325): ACAT2, ACSM2A, ADAM12, ADGRD1, ADGRF5, AJAP1, ALDH1A2, ANGPTL1, ANKFN1, ANKRD33B, ANKRD35, ANO1, APLN, APOL4, AQP1, ARHGAP20, ARID3B, ARL4D, ARPP21, ARSL, ASIC2, ATP11C, ATP2B4, BAALC, BAMBI, BCAM, BCL11A, BCL11B, BCL2, BLID, BNC2, C3orf70, C4A, C4B, C7, CACNA1C, CACNG2, CARTPT, CATSPERD, CCBE1, CCDC141, CCND1, CDH23, CEMIP, CFI, CHRM3, CHST1, CLDN11, CMKLR2, CNNM1, CNPY1, CNTN1, CNTN2, COL16A1, COL1A2, COL21A1, COMT, CPAMD8, CRISPLD2, CRYBG3, CXCL12, CYP27C1, CYYR1, DAB1, DACT2, DCLK3, DCN, DDR2, DENND2C, DGKH, DISP3, DNM3, DOK5, DPP4, DRAM1, ECHDC1, EDN3, ELN, EMB, EN2, ENC1, ENKUR, EPPK1, EPSTI1, ERC1, ESPN, ESRRG, ETV4, EYA1, EYA2, FABP4, FMO1, FOLH1, FOSL1, FOXD1, FOXG1, FOXL2, FOXL2NB, FRMD1, FST, GABBR2, GALNT16, GALNT3, GASK1A, GBP1, GDA, GDF6, GRM1, GSTK1, GXYLT2, HIF3A, HRK, HTR2A, HTR7, IFI44, IFI44L, IFNE, IGF2, IGFN1, IGSF9B, INHBB, IQCE, IQSEC2, IRAK1, ISL1, ITGB4, JHY, KANK4, KCNA2, KCNIP1, KCNIP4, KCNK3, KCNK9, KERA, KHDRBS3, KIF26B, KIRREL2, KISS1R, KLF9, KLHL14, KLHL5, KRT19, LAMA2, LHPP, LIAT1, LITAF, LOXL2, LPAR3, LRRN2, LRTM1, MAFB, MAOA, MASP1, MCIDAS, MEIS1, MEIS2, MEST, MGAT5, MLC1, MLLT3, MNX1, MPP1, MVP, MXRA8, MYOCD, MYOM1, NAV3, NCR3LG1, NCS1, NDP, NDST3, NFIB, NFIX, NHS, NKAIN2, NLRC5, NPHS1, NPNT, NPY1R, NTN5, NTRK3, NXPH1, NYNRIN, OLIG1, OXCT1, PALLD, PAM, PAMR1, PAPLN, PAQR9, PAX8, PCBP3, PCDH9, PCDHGA11, PCDHGA3, PCDHGA6, PCDHGA7, PCDHGC3, PCOLCE, PDK4, PDZRN4, PENK, PHLDA2, PHOX2B, PIM1, PIP5K1B, PKD2L1, PKHD1L1, PLA2R1, PLAAT4, PLAGL1, PLXDC2, PLXNA2, PLXNA3, POTEE, PPP1R17, PRND, PRPH, PRRT4, PRRX1, PSCA, PSTPIP2, PTGR3, PTGS1, PTPRG, PTPRQ, PTX3, RAB3C, RAB6B, RARA, RARB, RASEF, RASGEF1B, RBM47, RBP1, RCAN3, REG3G, REPS2, RNF152, RSPH1, RUNX1T1, RXFP2, RYR2, SAMD11, SCN3B, SDC1, SEMA3B, SEMA3E, SEMA5A, SEMA6D, SERPINE2, SIAH3, SLC10A2, SLC1A2, SLC24A3, SLC30A4, SLC38A11, SLC41A2, SLC46A3, SLC6A17, SLC6A2, SLC7A14, SLC7A4, SLC8A1, SLC9A9, SLCO2A1, SLIT3, SLITRK2, SMPD3, SMS, SMTNL2, SNPH, SNTA1, SNX25, SPARCL1, SPMIP9, SPOCK2, SPOCK3, SST, ST6GAL1, ST8SIA3, ST8SIA6, STUM, STXBP6, SYBU, SYNE1, SYNPO2, SYPL2, SYT13, SYT2, SYT4, SYT6, TAFA5, TBX1, TCERG1L, TGFB2, TGFB3, TGFBI, TGM2, THRA, THSD7B, TIE1, TMEM145, TMEM176A, TMEM176B, TMIE, TNS1, TP53I11, TRABD2A, TSHZ1, TTC29, UCP2, USP44, VSIR, VSTM4, VWDE, WNT11, WNT5A, ZBTB7C, ZCCHC24, ZIC4, ZMAT4, ZNF436, ZNF730, ZNF804A
Column: 41380_2023_2152_MOESM2_ESM.xlsx-STAR-edgeR-Gene

Genes (552): ABCF3, ABLIM2, ABLIM3, ABRACL, ACAT2, ACOT7, ACSF2, ACSL4, ACSM3, ADAM12, ADAM19, ADAMTS10, ADAMTS14, ADAMTS7, ADCY1, ADGRD1, ADGRG2, ADM, AGBL1, AJAP1, ALDH1A2, ALDH5A1, ALKAL2, AMOTL1, AMOTL2, ANGPTL1, ANK3, ANKFN1, ANKRD29, ANKRD33B, ANO1, AP3B2, APLN, AQP1, ARG2, ARHGAP20, ARHGEF10, ARHGEF26, ARID3B, ARL4D, ARMH1, ARPP21, ARSL, ART5, ATP10A, ATP11C, ATP1A3, ATP2B4, B3GAT1, B3GNT9, BAALC, BAMBI, BATF3, BBOX1, BCAM, BCL11A, BCL2, BLID, BLTP1, BNC2, BRINP3, C11orf16, C3orf70, C4A, C4B, C5orf22, C7, CACNA1C, CACNA2D3, CALCB, CARMIL3, CATSPERD, CBFA2T3, CCBE1, CCDC102A, CCDC88C, CCND1, CD34, CDH23, CDK9, CDKL2, CEMIP, CFAP70, CFI, CHGB, CHRM3, CHST1, CLCF1, CLEC18B, CLMP, CLSTN2, CMKLR2, CNNM1, CNTN1, CNTN2, COL16A1, COL17A1, COL19A1, COL1A2, COL21A1, COL28A1, COL6A2, COMMD1, COMT, COXFA4L2, CPAMD8, CRACR2B, CRISPLD2, CRYBG2, CRYBG3, CSRP2, CXCL12, CYP1B1, CYP21A2, CYP27C1, CYYR1, DAB1, DACH1, DACT2, DBNDD2, DCLK3, DCN, DDR2, DENND2C, DGKH, DISP3, DLG5, DNAI4, DNM3, DOK5, DPM1, DPP4, DRAM1, ECHDC1, EMB, EMILIN1, EN1, EN2, ENC1, ENKUR, ENTPD3, EPHA2, EPPK1, ERC1, ERFE, ESPN, ESRRG, ETFDH, ETV4, EYA1, EYA2, EYA4, FAM161B, FAM228B, FANK1, FDPS, FGF10, FGF2, FHIP1A, FLRT2, FNDC5, FOSL1, FOXD1, FOXF2, FOXI3, FRMPD3, FST, FSTL4, GABBR2, GALNT16, GALNT3, GAS2, GASK1A, GBP1, GCK, GDF5, GDF6, GDNF, GDPD2, GDPGP1, GLCE, GLT1D1, GPD1L, GRAMD2B, GRID1, GRIN3A, GRM1, GSTK1, GSTP1, GUCY1B1, GXYLT2, HCFC2, HDAC7, HIF3A, HNMT, HRK, IFI44, IFI44L, IFNGR1, IFT80, IGF1R, IGF2, IGFN1, IGSF9B, IL1A, INHBB, INHBE, IQCB1, IQCE, IQSEC2, IRAK1, ISLR, ITGB4, ITIH5, ITPKA, JHY, KCNIP4, KCNJ10, KCNK3, KCNK9, KDR, KHDRBS2, KHDRBS3, KIAA1549L, KIF26B, KIFAP3, KIRREL2, KISS1R, KLF5, KLF9, KLHL13, KLHL14, KLHL41, KLHL5, LAMA2, LCA5L, LDLRAD3, LETMD1, LFNG, LHPP, LIAT1, LIF, LITAF, LMO4, LOC102724594, LOC124904411, LOC400499, LOXL2, LPAR3, LRMDA, LRP2BP, LRRN2, LRRN3, LRTM1, LYN, LYSMD2, MAFB, MAGED2, MAMSTR, MAOA, MAP3K13, MAP3K5, MAPK8IP1, MASP1, MAST1, MCF2L, MEIS1, MEIS2, MEST, MFAP4, MFHAS1, MFSD2A, MGAT5, MID2, MKX, MLC1, MLLT3, MNX1, MPP1, MVP, MXRA8, MYB, MYL11, MYOCD, MYOM1, NAV3, NCR3LG1, NCS1, NDP, NDST3, NECTIN4, NEXMIF, NFIA, NFIB, NFIC, NFIX, NHS, NIPAL2, NIPAL4, NKAIN2, NLRC5, NME3, NMNAT1, NMNAT2, NOTUM, NPAS3, NPHS1, NPNT, NPY1R, NQO2, NR4A1, NTN4, NTN5, NTRK3, NUPR1, NYNRIN, OLFML1, OLIG2, ONECUT2, OS9, OSBPL3, OXCT1, PALLD, PAM, PAMR1, PAPLN, PAPPA, PAPSS2, PAQR9, PARP8, PBX4, PCBP3, PCDH9, PCDHA2, PCDHGA11, PCDHGA3, PCDHGA5, PCDHGA6, PCDHGA7, PCDHGB3, PCDHGC3, PCOLCE, PCSK1N, PDE10A, PDE11A, PDE4D, PDE4DIP, PDE8A, PDK4, PDP1, PENK, PGBD5, PHACTR2, PHLDA2, PIM1, PIP5K1B, PKHD1L1, PLA2R1, PLAGL1, PLEKHH1, PLXDC2, PLXNA2, PLXNA3, PLXNA4, PNMA1, PNMA8A, PNPLA4, POTEE, PPM1D, PPP1R16B, PPP1R17, PPP1R3B, PRDM1, PRDM6, PRPH, PRPS2, PRRT4, PRRX1, PRTG, PSCA, PSTPIP2, PTGR3, PTPMT1, PTPN12, PTPRD, PTPRG, PTPRQ, PTPRZ1, PTX3, RAB3C, RAB3D, RAB6B, RARA, RARB, RASEF, RASGEF1B, RBCK1, RBM47, RBP1, RCAN2, RCAN3, RCOR3, RIMKLA, RMDN2, RNASEL, RNF144A, RNF152, ROBO1, ROGDI, RSPH1, RUNX1T1, S100B, SACK1G, SACK1H, SAMD11, SCG2, SCN2A, SCN3B, SCN4B, SDC1, SEMA3B, SEMA3E, SEMA4B, SEMA5A, SEMA6D, SENP7, SERPINB1, SERPINE2, SERPINF1, SEZ6L2, SFRP4, SH2D3C, SH3KBP1, SLC12A4, SLC1A2, SLC1A3, SLC24A3, SLC25A15, SLC25A33, SLC25A42, SLC30A4, SLC38A1, SLC41A2, SLC46A3, SLC8A1, SLC9A6, SLC9A9, SLCO2A1, SLIT3, SLITRK2, SLITRK6, SMARCA2, SMIM11, SMPD3, SMS, SMTNL2, SNCG, SNPH, SNTA1, SNX10, SNX25, SORCS3, SP5, SPAG17, SPARCL1, SPMIP9, SPOCK2, SPOCK3, SPRY3, SPTLC3, SPX, SRSF12, ST6GAL1, ST8SIA3, STC1, STEAP3, STUM, STXBP6, SYBU, SYNE1, SYNPO2, SYP, SYPL2, SYT13, SYT2, SYT4, SYT6, SYTL2, TAFA5, TBC1D3, TBX1, TBX18, TBXAS1, TCAF2, TEAD4, TGFB2, TGFB3, TGFBI, TGM2, THRA, THSD7A, THSD7B, TIAM1, TIE1, TJP2, TMC4, TMEM123, TMEM145, TMEM150C, TMIE, TNFRSF10B, TNFRSF11B, TNFRSF14, TNFRSF25, TNS1, TOGARAM1, TP53I11, TP73, TRABD2A, TRHR, TSHZ1, TTC39C, TTC7B, TWIST1, TXLNB, UBASH3B, UCP2, UGT8, UNC13A, USP44, USP46, UTRN, VGF, VOPP1, VSIR, VSTM2L, VSTM4, VWA3A, VWCE, VWDE, WNT5A, ZBTB46, ZBTB7C, ZCCHC24, ZDHHC23, ZIC4, ZMAT4, ZNF428, ZNF436, ZNF585B, ZNF730, ZNF804A
Column: 41380_2023_2152_MOESM2_ESM.xlsx-Hsat-DESeq2-Gene

Paper: PMC11041787
